Paper: PMC9478478
Source: Rummagene, which extracts columns of genes from supplementary tables. Genes are given as human symbols even where the study used another organism, and not in the table's order.

Column: fphys-13-912797.nxml--Items_2
Caption: enzyme activities, nutrient transporters, immune system, gut barrier integrity, antioxidant capacity, and VFA production (**Table 3**)  Correlation between the cecal microbial composition with volatile fatty acids and growth performance (ADFI), fat accumulation (fat %), bone health (BMC and BMD), fat metabolism mRNA expression (ACOX1, APOB, CPT1A, FABP2, FABP4, FASN, and PPARγ), immune system (IL1β), gut barrier integrity (JAM2 and MUC2), brush border digestive enzymes (APN, Lipase, Sucrase, Maltase, and IAP), antioxidant capacity (TAC and SOD), apparent ileal digestibility (DM, OM, and CP), nutrient transporters (EAAT3, B0AT1, SGLT1, and PepT1), and volatile fatty acid production parameters (acetate, propionate, and isobutyrate) with significant differences (p < 0.05) in broilers fed different concentration of tannic acid on D 21SODJAM2CPT1AValerateNFκBCPIL1βSGLT10.006FABP4IAPGSSGDM
Genes (7): CP, CPT1A, DMPK, FABP4, JAM2, SLC5A1, SOD1
